Paper: PMC12531073
Gene lists read by software from the paper's tables and supplementary files (Rummagene). Names were converted to human gene symbols, whatever the organism studied; row order is not kept.

Column: fonc-15-1658528.nxml-Table_2-Gene
Genes (12): BRCA2, PTCH1, ERBB2, BRCA1, EGFR, FGFR2, TSC1, RET, KRAS, ATM, FGFR3, TSC2

Column: fonc-15-1658528.nxml-Table_3-Gene
Genes (38): STK11, NF1, TSC2, FGFR3, GATA2, BRCA1, MLH1, CBL, NF2, ATM, JAK3, NOTCH1, CCNE1, PTCH1, SF3B1, RET, TSC1, MSH2, MAPK1, BRCA2, DDR2, KDR, TERT, BAP1, FGFR2, FBXW7, RB1, MAP2K1, TP53, FGFR4, KRAS, CDKN2A, ERBB2, MAP2K2, ARAF, EGFR, PTPN11, SMAD4

Column: fonc-15-1658528.nxml-Table_4-Gene
Genes (12): ATM, MAP2K1, TP53, MAPK1, EGFR, MLH1, ERBB2, CDKN2A, BRCA2, FBXW7, SMAD4, KRAS

Column: Table1.docx-0-Full_lenght
Genes (12): CDK4, IDH1, RBL1, RET, MSH6, MAP2K2, ERBB3, NFE2L2, ATM, FOXL2, STAT3, AKT1

Column: Table1.docx-0-Full_lenght_1
Genes (12): BAP1, U2AF1, GATA2, ALK, SMARCB1, NF1, CHEK2, IDH2, MAPK1, ERBB4, RHEB, NRAS

Column: Table1.docx-0-Full_lenght_2
Genes (12): XPO1, JAK1, NF2, GNA11, AR, RHOA, PDGFRA, CSF1R, ESR1, STK11, BRCA1, MAX

Column: Table1.docx-0-Full_lenght_3
Genes (9): SF3B1, CTNNB1, BRCA2, TP53, MED12, JAK2, ARAF, GNPNAT1, EZH2

Column: Table1.docx-0-Full_lenght_4
Genes (10): DDR2, GNAS, TSC1, SMO, BRAF, MET, CDKN2A, PTPN11, KRAS, FGFR1

Column: Table1.docx-0-Full_lenght_5
Genes (11): HNF1A, FGFR2, EGFR, MAGOH, TSC2, FBXW7, BTK, MTOR, SPOP, RAC1, PTCH1

Column: Table1.docx-0-Full_lenght_6
Genes (10): RAF1, FLT3, CBL, ERBB2, MYD88, MSH2, MAP2K1, HRAS, SRC, PTEN

Column: DataSheet2.pdf-0-TP53
Genes (12): ERBB2, MLH1, CDKN2A, SMAD4, PTPN11, BRCA2, MAP2K1, ATM, MAPK1, FBXW7, EGFR, KRAS
